Source: Rummagene, which extracts columns of genes from supplementary tables. Genes are given as human symbols even where the study used another organism, and not in the table's order.

Genes (10): PXDNL, KCNQ5, HERC2, JAZF1, LAMA2, SEMA3A, KIAA0232, GLIS3, FAM110B, DENND1A
Column: 41467_2025_Article_64949.nxml-Table_1-Nearest_gene

Genes (16): COL11A1, LAMA2, GLIS3, HERC2, FAM110B, FERMT2, KCNQ5, PLEKHA7, SEMA3A, PXDNL, EEIG1, EPDR1, CHAT, DENND1A, KIAA0232, JAZF1
Column: 41467_2025_Article_64949.nxml-Table_2-Unnamed_13

Genes (5): PCDH7, HERC2, GLIS3, SEMA3A, PXDNL
Column: 41467_2025_64949_MOESM1_ESM.pdf-0-Unnamed_3

Genes (20): PCMTD1, SRFBP1, SH3YL1, COL11A1, FERMT2, DENND1A, FBXO7, MKNK2, EEIG1, GLIS3, ARHGEF12, SEMA3A, LPP, PLEKHA7, MNAT1, BBS9, KCNQ5, EPDR1, HMHB1, TTC28
Column: 41467_2025_64949_MOESM1_ESM.pdf-3-Unnamed_1

Genes (120): TFAP2B, WDR86, LOXL1, PBX1, ZSCAN9, WNT7B, PRKG2, PODXL2, CHDH, PRL, CD34, NAP1L5, MAB21L1, ZMAT4, KCNQ5, ACAA2, ARID2, GPC6, ELFN1, LRPPRC, HERC2, A2M, NFIA, LRRC4C, SLITRK6, MYO1D, KCNMA1, GMDS, ERG, ST8SIA1, TCF7L2, CDRT15, SIX1, BAIAP3, TGFBR1, LRIT1, GRIN2B, GPD2, ANKRD28, MSANTD4, HAPLN4, DSCAML1, HIVEP3, BCAS3, LMCD1, PCLO, SLC16A1, C17orf58, EFEMP1, NTM, CYP26A1, TMEM114, RASGRF1, KCNA4, RCBTB1, ZEB2, CD55, DNAH9, L3MBTL3, MYRF, PDE11A, METAP1D, DUT, IFT70A, APH1B, RASA2, KCNJ2, NRIP1, NPAS3, SEPTIN4, GGACT, SLC14A2, RORB, PTPRR, GK2, PHF5A, BMP2, COL6A1, BICC1, PXDNL, EEF1E1, ABI3, ALPG, NKIRAS1, NOG, NT5DC1, BMP3, CABP5, ACP1, IGSF22, BMP4, MTHFD1L, GJD2, ZIC2, NCOA2, NDUFB1, LRFN5, RDH5, CTBP2, DLG2, FLT1, ZNF281, ANTXR2, CDCA3, VIPR2, PRSS56, TOX, CTNNB1, GRIN2A, ZC3H11B, LAMA2, TCAP, FRMPD2, SMIM42, SPATA31H1, TSPAN10, TAFA4, ADAMTSL1, TJP2, BARHL2
Column: 41467_2025_64949_MOESM3_ESM.xlsx-Supplementary_Data_1-nearest_gene

Paper: PMC12618631
